Paper: PMC6443345
Source: Rummagene, which extracts columns of genes from supplementary tables. Genes are given as human symbols even where the study used another organism, and not in the table's order.

Column: ijmm-43-05-1991.nxml--Gene_symbol
Caption: DEPs were selected from the 10 GO terms and considered to be key proteins (**Table I**)  Basic information of differentially expressed proteinsLOC100855540(ENSCAFG00000032615)LOC485255(HBD)LOC476825MbCYCSMYO1ACOX2KRT1INTS4KRT18KRT19COG7CLTBKRT84KRT9ATP5BFGGFGAFGB
Genes (15): CLTB CYCS FGG MYO1A COG7 KRT1 KRT18 KRT84 KRT9 FGA ATP5F1B KRT19 MT-CO2 INTS4 FGB
